Paper: PMC12390769 (part 17 of 23)
Gene lists read by software from the paper's tables and supplementary files (Rummagene). Names were converted to human gene symbols, whatever the organism studied; row order is not kept.

Column: CTM2-15-e70449-s002.xlsx-Table_S18-Unnamed_518
Genes (426): MARCKS, PPP2R1A, SRP54, ASS1, SH3GLB2, PIP5K1C, DDRGK1, NCAN, CCT3, MARK2, CRAT, MAPK1, SLC25A13, RAC1, HSPA9, FXYD6, ANP32A, SEPTIN2, KIAA1549L, PRKCG, KBTBD11, L1CAM, RPS16, HPCAL1, RABGGTB, UCHL1, MARS1, ADAM11, FDXR, SCRN1, ISOC2, HSPA5, AJM1, DBNL, MACF1, SMYD3, CNN3, SORBS3, LGI3, PRKAR2B, CSNK2A1, ATE1, CAMK2D, FAM120A, GAP43, PGLS, MRPS35, TMEM263, QKI, PLXNA1, MAP1B, PPT1, ADSS2, NUMBL, SULT1A1, RPS9, RIMOC1, TKT, TMEM167A, CST3, CYRIB, SYT2, FABP3, MOB1B, PAK3, PCK2, COXFA4, ACTN2, POLR2B, PPME1, KIFBP, EGFR, HGS, LGALS3BP, FLII, FAHD1, FAM3C, KPNB1, CNTN1, PGRMC1, RANGAP1, HNRNPU, LSAMP, HNRNPUL2, FHL1, NEFH, RHOA, TPP2, HYI, FN3K, STUM, DYNLL1, MICOS13, DDX39B, WASL, ACSL6, RPL10A, HDAC11, MYH9, APOE, UQCRH, AIMP1, NDUFA13, STX8, STX7, HSPA1B, LY6H, HADHA, GABRA3, DCLK1, SCCPDH, VCAN, AGAP2, DGKB, NECAB2, SEC24C, PANK4, VPS45, FIS1, BSN, RELCH, GDA, RAB3A, CAMK2G, CTTN, SGIP1, UBE2V2, AK5, RAB3C, NDUFB11, THOP1, CARMIL2, ILF2, INA, PDPK1, PODXL2, IDH1, SNCG, VPS51, SARS1, MRPL38, XRCC5, PAFAH1B3, RAP2B, MCTS1, PALM, TSTD1, PCDH1, IST1, CIRBP, NRXN1, ACTR3B, NDUFS3, CORO1C, TBCD, PCYT2, AAMDC, LZTFL1, NAPG, ARPC5L, RGS7, SLC7A10, AP2M1, ADIRF, PLCXD3, DFFA, CTPS1, TAMM41, A1BG, SYN1, GNG2, DPP6, NECAB1, DMTN, TUBB2A, JPT1, TRAP1, NT5C, F8A1, KPNA1, PHYHIPL, ISCA2, SYNJ1, HBB, LSS, PCLO, DGLUCY, PPM1F, MIMS1, ARF4, AP3B2, RHOT1, TRIO, PSMC6, NGEF, TMSB10, RMC1, MAPK3, ARHGEF7, CTNND2, WIPF2, GLUD1, ARCN1, CYP51A1, MPP1, MAP1A, MAP7D1, WASHC5, HAGH, DMXL2, RPL23A, KIF5B, PPP1R7, HNRNPA0, LRRC40, ENO2, ATAD3A, SIRPA, PAFAH1B1, HNRNPM, DIABLO, SLC25A1, CSNK1A1, MT-ND5, RAD23B, RDX, CLASP1, CLCN4, USP24, CA1, ABHD11, VARS1, ESD, STXBP3, ARL6IP5, INPP5J, FAH, DYNC1LI1, CYFIP1, ETFA, HAPLN4, CISD2, RIDA, CHMP1B, AKT3, TSPAN15, GDAP1, ATG9A, CAPZA2, PRRT2, DNAJB2, PSD3, DBI, CPE, RAP1GAP2, SRP14, CPNE5, CNRIP1, OPTN, PLS3, SCAI, CERS1, MRPS27, PTGR1, TMEM121B, CCDC136, NDUFS4, RPS7, ACSS1, CRIP2, CSE1L, CHL1, NUDT14, AMPH, TMED5, LRRC7, AKAP12, AIFM1, FKBP2, PALS1, RO60, SYNPO, PDP1, EIF4G2, HSD17B11, CCDC6, SLC17A7, PMP2, GUCY1B1, SLC12A5, OPCML, CAMKV, RTCA, TALDO1, ATL1, GSDME, C4BPA, RHOT2, WBP2, FBXO41, GNAO1, PLBD2, KIF5C, PDHA1, MYO18A, NRCAM, EPHA4, TMT1A, PREP, SLC14A1, AIDA, DHX9, HOMER1, RTN3, KCNA2, ANXA6, MAP6, DBN1, ERO1A, ACAT2, VPS26B, AAK1, HIP1R, CMAS, LHPP, PDHB, GATD3, DYNC1I1, MLF2, GET3, IQGAP1, PDXK, EML2, BCAT1, ADD1, TARS1, ME3, ELAVL4, SYN3, LONP1, MRPL39, PTPRZ1, TUBAL3, TMEM11, NDUFS1, KCTD12, BANF1, ANK1, PVALB, NCKIPSD, TIMM50, MTHFD1L, ARSA, MBOAT7, TIMM44, NPTX1, PRPF8, PPP1R9B, EPB41L3, DPP10, SEPTIN11, CAT, PNPO, SYNGR3, GAA, KCNAB2, IQSEC1, CAPNS1, TMEM35A, PHPT1, SYN2, GPRIN1, MARCHF5, PHF24, HLA-B, PEBP1, DENR, KNDC1, TCEAL3, RNASET2, FTL, HBD, ACOX1, XRCC6, PRKDC, ABHD10, KIF5A, TAX1BP1, CCT4, PRRT1, DPM1, UQCRC2, CNTN2, PACS1, NECTIN1, HSPD1, CEP170B, CRACDL, CDC42, CUL5, MICU3, CASKIN1, TBC1D10B, OXSR1, FTH1, PSAT1, HEPACAM, ACSL1, PIP4K2C, NHLRC2, RAP2A, NRXN3, ALDH1A1, OSBPL6, SEPTIN9, TPRG1L, RAB3GAP1, TRIM46, GNB2, DST, LARS1, LRPPRC, MAP2, MAPT, PRKCA, CYC1

Column: CTM2-15-e70449-s002.xlsx-Table_S18-Unnamed_525
Genes (214): AMPH, COL6A3, CYFIP1, MECP2, S100A6, SCAMP4, PDPR, RABGGTB, DIP2B, STAU1, PGAM5, NDUFAF3, RPL11, VDAC2, ERC2, TMPO, MBNL1, RNH1, YWHAE, CRACDL, CTSD, PPP1R3F, MAPK10, BSN, ABLIM2, NTMT1, IQGAP1, SNCG, ACTR3B, PAK3, RTN1, STOML2, MLF2, NECAB2, CYB5R3, NCAM2, DYNC1I1, MICOS13, CAST, RPN1, SARS1, C2CD5, MAOB, CD47, CD99L2, HSPA1B, ANXA4, EMC2, PPM1F, CASKIN1, ACADVL, PRRT3, STXBP3, RNF7, CYB5R1, NAT14, FKBP4, S100A1, SHISA7, ACACA, HLA-B, DDRGK1, CMAS, HOPX, DLAT, SPRYD7, NUCKS1, SRCIN1, HADHB, NTPCR, SIRPA, PRDX5, MGRN1, NECAP1, ACTN2, OXR1, AP3S2, PSMB5, YKT6, RMC1, TATDN1, ARFGAP1, HNRNPC, HSD17B11, ANXA2, BRSK2, SULT1A1, RAB21, OGA, PAFAH1B1, MCTS1, CNTNAP4, MTARC2, SYP, HNRNPK, MAP1A, SLC39A10, AKR1C2, TRNT1, TFRC, ME1, PRRT2, CNN3, GIT1, APMAP, XRCC5, AAK1, PSMB7, RPN2, KIAA0513, SLC13A5, KRT6A, ANKFY1, ALDH2, WIPF3, PIP4K2C, MPP2, CLU, HGS, RAB10, VAT1L, PTPRN, MAP7D1, SERPINF1, EXOC1, CEND1, ATP6V1C1, MTAP, CEP170B, ISLR2, FIS1, PNMA8B, HNRNPH1, BCAP29, CHMP4B, SERINC1, CHGB, PDHA1, MATR3, RHEB, CRYM, LMNB2, HADH, ABLIM1, PRKAR2B, NCAN, ACTN1, AKT1, DYNC1LI1, IST1, RAB11FIP5, NCEH1, PODXL2, CACNA2D1, SRSF3, PRPF8, COPS5, VPS51, NRCAM, CISD2, EPB41L3, PMPCA, BIN1, LGALS3BP, CTNNA2, RIDA, RTN4R, ATAT1, NUDT21, STX1B, ANXA1, MYH9, HSPA4, PSMB2, CLASP2, GNG5, BSCL2, EIF4G1, PSMF1, MYL6, COPS4, ARL6IP5, ARSA, KHSRP, LCP1, TOMM34, ACSBG1, LINGO1, GANAB, PARS2, PNPO, MAN2C1, RPS16, DCLK1, SYN3, LSS, GOT1, SESTD1, CTNNB1, PSIP1, RPS28, DDOST, CDH13, VWA8, PRELP, HAGH, ALDH1L1, MAT2B, AKAP12, ARF4, TGM2, GNA11, CNRIP1, AVL9

Column: CTM2-15-e70449-s002.xlsx-Table_S18-Unnamed_532
Genes (196): SPG7, GNL1, RMDN3, KIAA1191, DCTN1, SLC25A1, RPL34, ACADVL, MPP7, RPN1, NME2, KCNIP4, SOD1, NECAB2, PPME1, HAPLN4, DIABLO, ADAM11, SCN2B, RUFY3, HADHB, PNPT1, ATP6V1H, ABHD11, ACAA2, ALDH6A1, HGS, SACS, CRYM, GIT1, PVALB, SNX5, ARVCF, BRSK2, HADH, PSMF1, ATP6V0D1, CACNA1B, IDH2, GABRA2, DGKB, FABP5, SLC4A8, PDE1A, VAT1L, MECR, HUWE1, HSPA1B, NUDCD3, CPNE5, SIRPA, CMAS, AMPD3, COPS5, C2CD5, DFFA, ALDH1A1, HDAC2, PFAS, CRACDL, CISD2, S100B, RPSA, FLII, SLC14A1, MTPN, NOLC1, MICOS13, NDUFB4, NECAP1, ISOC1, RAB14, ARPC5L, MICU3, CCK, S100A16, FECH, EML2, PDHA1, DDAH1, DLD, RAB21, ACAD9, CTNNB1, TFAM, SRRT, STOML2, PAK3, SGSM1, AVL9, SPTBN4, NACA, MDH1, GYS1, ECHDC1, GGT5, HSPD1, TK2, ADIRF, CEP170, PALM, GDAP1, DLG1, NSF, FUBP3, ANXA6, GCDH, DCXR, NAMPT, UBE4B, SERPINI1, CEP170B, PFDN4, A1BG, TMED8, ABLIM1, ATP6V1C1, DST, BSN, NDUFA13, ERLIN2, DYNLL1, APOE, EPN1, PCSK1N, DDRGK1, TTC9, SMYD3, MRPL13, CRBN, HMGCS1, ELAVL4, CDH13, TMEM263, AUH, UQCRH, RABGGTB, MAPK8, EXOC7, SEC22B, DMXL2, NDUFS1, STIP1, STK39, MTMR7, MCEE, WASHC3, EIF4G3, TSC2, RPS9, CD99L2, BSG, CHMP1B, AMPH, PSMC6, RANGAP1, ASS1, KIF21A, NCAM2, MPP1, BLOC1S2, SH3GLB1, LTA4H, RHEB, UQCRC1, AGPAT1, PIP4K2C, GHITM, CADM3, AQP4, GNA11, THY1, PTPRN, PCBP2, RPL4, GM2A, SUCLA2, NEGR1, NCKAP1, ATXN2L, PPM1H, ACTR3B, RELCH, TPPP3, NNT, STXBP6, BSCL2, FIS1, FKBP2, NDUFA2, CUTA, FTH1, IQSEC1, WASL, PIK3CA, NDUFB1

Column: CTM2-15-e70449-s002.xlsx-Table_S18-Unnamed_539
Genes (284): RAB3D, AMPH, CRACDL, ATP5MG, FHIT, FTL, SUGT1, FAM3C, CADM3, TTC9C, RPS9, NEFH, SGIP1, PVALB, MSN, PSMB3, WDR7, FAHD1, PPP1CA, A1BG, CASKIN1, PLIN3, REPS2, ACACA, PSPC1, OGA, ACTN2, ABHD11, CRBN, DGKB, RUFY1, SLC14A1, RYR2, SEPTIN4, MYH10, FGG, AP3B2, CADM2, PTPN23, ASS1, NME2, FECH, IDH1, SYN2, DLG2, NEFL, RAB1A, IARS2, DENR, EHD3, FGA, MAPK3, STXBP1, GPRIN1, PCLO, PHKA1, SERPINB6, PSAP, KIF5A, DYNC1I1, HADHB, MYH9, AP2B1, SLC17A7, RPS28, AP2A1, PDIA4, MINK1, PAK1, GM2A, ACO1, CALR, ACTR3B, SLC8A2, CD200, CAMK2D, COL6A1, SIRPA, HAPLN4, NCALD, PGM1, OGFR, EEF1B2, RAP2A, AGAP2, P4HB, MECP2, SDHAF4, HNRNPK, COPG1, ANXA2, CAMKV, NUMBL, FARSA, IDH3B, GNAQ, CLTC, EEF1D, ANK2, COX4I1, SAR1B, CLDND1, HSPA5, NECAB2, CNRIP1, PIK3R1, UBR4, RTN1, UQCC2, NTM, PRDX6, HSPA1B, TMX1, PMP2, NDUFS3, VCP, AKT3, MPP2, SEPTIN2, ADAM23, ACSL4, AP1B1, NECAB1, ALDH1A1, CNTN1, HTT, SYNGR1, CTNND2, PBXIP1, PSMB6, TAX1BP3, ARHGEF7, DPP10, TRNT1, RPN1, MICU3, DNM1, HECW2, ETFB, PACS1, NDUFA2, OAT, RTN3, SESTD1, TLN2, BLMH, PSMA5, KLC4, SYN3, COX7B, LRPPRC, DYNLL2, CD44, FXYD6, GARS1, MAPT, STOM, RPL24, ANLN, SARS1, ABCA2, CAPNS1, PTPRN, PDXP, HSPA12A, L1CAM, CNOT12, ACADVL, MAT2B, HSPA4L, KHSRP, PSMD14, COTL1, FLOT1, CYCS, SCRN3, GLTP, STK32C, ALDH1L1, RAPGEF4, SLC2A1, LGALS3BP, AIMP1, IGSF8, SLC25A13, NDUFS6, CNN3, KIFBP, DOCK4, PTGES3, RANGAP1, KIAA0513, WDR37, RAP1GAP2, SVIP, TBC1D24, TAGLN2, ACAN, EML2, CAMK2A, MAPK8IP3, RAPGEF2, APOA1, EEF2, GPD1, H2BC7, HLA-B, OPCML, RNH1, MPP1, PRRT2, ACSL6, FRRS1L, MATR3, LRSAM1, CALB1, UQCRH, CASTOR2, SHANK3, STX1B, ANXA6, CYRIA, HADHA, BAALC, EPRS1, NRXN3, DMAC2L, ERGIC1, SH3GL2, SRSF3, FAM177A1, TMEM263, MARS1, PSD3, PFAS, BCAT1, AGT, LRRC59, TMEM205, ANXA1, LY6H, RPS7, MTMR10, CUL1, MAPK10, DDOST, CAMK4, COL4A1, PRKCG, KCNAB2, FLII, AP2M1, LGI3, TPRG1L, WASL, PALM, PTPRS, LAMP5, ATXN10, ITSN1, LIMS1, CEP170B, CNTNAP4, BSN, HPCA, PC, CRYM, CPT1A, ENPP6, NOLC1, CHMP1A, MAPK1, RPL11, TAB1, SOD2, NDUFB6, EPB41L2, NEFM, CPNE5, HCN2, HGS, TF, PADI2, ACYP2

Column: CTM2-15-e70449-s002.xlsx-Table_S18-Unnamed_546
Genes (233): CA4, PSAT1, SERPINF1, ASPA, NME2, RIMS1, MCFD2, CADM3, PPP1CA, ALDH9A1, ARCN1, PCDH1, CHN1, HSPA1B, SOD2, SLC14A1, SLIRP, PDXP, HDGFL3, CNTNAP4, PLBD2, KRAS, CALR, KIFBP, EEF2, NDUFS3, ADSL, PTPRS, PHKA1, PIN1, CSNK1A1, HEPACAM, FGA, FAM171A2, ERO1A, FDXR, ERMN, EEF1D, STK32C, DPYSL2, DHX36, ATP5F1C, GNAQ, CACNA1E, SLC7A10, NUCB1, TPP1, HAPLN4, PODXL2, SEC61A1, GRIA1, TMED8, NSF, VPS26C, APP, DHRS7, EPRS1, PPP1CC, COPB2, VPS35, UBA1, DLD, PON2, OPALIN, HPCA, ASAP1, HOOK1, AUH, OCIAD1, TBC1D4, COL1A1, SLC4A8, SRRT, RPS8, EMC2, ME2, MPP2, SERPINI1, CMPK2, CBR1, COPS5, OLA1, NPTX1, DYNLL1, NFASC, MICU3, CPT1A, THEM6, PPP1R7, MAP2, KYAT1, RANGAP1, CRYL1, ACADVL, BCKDHB, TMA7, SLC32A1, SPRYD7, NUMA1, WDR37, AMPH, RCAN2, RBM39, SRI, GRIPAP1, CABP1, LLGL1, NCKAP1, CRYM, H4C2, CNRIP1, EML2, FCSK, EIF3J, MAT2B, PSMB2, SYNJ1, PHYHIPL, CADM4, DPYSL5, SH3GLB1, EIF4G1, ATP6V1F, LHPP, RAB8A, GANAB, MATR3, CTNNA2, IARS1, ETFB, OPLAH, MPRIP, ITSN2, KIF5A, MYEF2, SIPA1L1, CSTB, PDIA4, NCALD, PRR36, STXBP5, MGLL, TNR, PDK3, PSPC1, RPS9, IGSF1, MYH10, ABHD6, STX1B, MYH9, IMPA1, HCN1, PSIP1, HP1BP3, SEC31A, SIRPA, NRGN, ABCF1, CAMKK1, YARS1, PTGDS, BIN1, CSE1L, DCTN4, GNA11, MAPK1, RPS15A, INA, BCAP29, NEDD8, THEMIS, TPPP, FLOT1, PTCD3, CIAO1, TMEM126A, PAFAH1B3, SNTB1, RAB8B, TMEM263, SEC61A2, RASGRF2, CRAT, GNG10, CNTN1, ACTN1, PFAS, CYB5R1, PSMB7, CLASP2, DLG1, ESD, KIF21A, DPYSL3, HADHA, ITGAV, PRKAR2B, COX4I1, STK39, TSC2, AKAP1, KCNC2, PVALB, XRCC5, SIAE, RAPGEF2, ALAD, PC, SPTBN4, UBE2N, PHB2, ACTN2, PCP4, CNTNAP1, CKMT1B, TMX3, CHMP1B, FARP1, FIS1, CDH10, MECP2, ACYP2, HYOU1, STXBP1, NTM, ACTR2, EIF4G2, CPNE5, PRRT2, CHGA, MAPK8IP3, PIK3CA

Column: CTM2-15-e70449-s002.xlsx-Table_S18-Unnamed_553
Genes (190): ARPP19, SYP, MAP2, UBE2K, DGKA, RO60, NOLC1, PSAP, ADAM11, CHMP1A, EMC2, SHC3, NNT, GNAQ, TOMM34, EPHA4, DNM1, AKAP1, SPRYD7, GRIN1, ASAP1, PIP4P2, LYPLA2, SNAP25, LIN7C, CACNA1E, CHGB, COL6A1, DHX9, CDH13, CTNNA2, PFAS, IDH2, RTN4R, NCAM2, CNTNAP2, TMA7, NUDT3, XRCC5, EXOC6, CALB1, PBXIP1, FAHD1, TSLIG3B, CRYM, SBF1, PRRT1, GPR37L1, CLEC2L, DCTN2, SNRPD1, MMAA, NUCLEOLIN, IDH3B, APMAP, SAR1B, PIK3R1, CTNNB1, CRMP1, RPS18, PSIP1, TRA2B, BCAP29, SLC25A4, PDXP, GNL1, EEF1B2, PDHA1, DPYSL5, VPS51, PC, HSPA1B, PAICS, VPS35L, HNRNPU, TPPP, CHMP1B, HACD3, SH3GLB1, RPL4, HAPLN4, ATP8B3, PSMB2, KIFBP, TMEM65, IMPA1, CHMP2A, ATP1A1, ALDH6A1, MICU3, PTPRA, H4C2, INA, RAN, UBXN6, TRAPPC5, NUCB1, TMEM126A, PIP5K1C, RABGGTB, IGSF8, CTNND2, EPDR1, EIF2B4, NLN, PKM, NCKAP1, GANAB, RTCB, NECTIN1, GPD2, ATXN10, RPS9, SLC25A18, MPP1, NECAP1, PIK3R4, ARCN1, LSAMP, ACSL6, ATP1A2, XRCC6, MAPK10, OLFM1, GLUL, DYNLL1, ISOC1, HADH, PAK3, LRRC47, GRM2, NADK2, KHSRP, AUH, SRSF1, ABHD6, APEX1, CALR, CTNND1, ACTN2, PDE1A, COX4I1, CYB5R3, STK32C, CDV3, SYNE1, AMPH, H3-3A, SPP1, PPP1R3F, CYB5R1, SLC1A2, MT3, MPP2, DLG1, RAPGEF2, NDUFB4, WDR17, STXBP5, ATIC, ERMP1, CRYL1, ALDH3A2, CACNA2D3, H2BC7, CNRIP1, SNRPB, OAT, ITGAV, CRAT, RBM39, NDUFB5, CUTA, PRKAR2B, PHKA1, MECP2, UBE2D1, SCAMP4, BLOC1S2, PDE4D, VPS25, THTPA, OPALIN, TNPO1, GSN, PTPRN, AK1, DPYSL2, MATR3, STXBP6

Column: CTM2-15-e70449-s002.xlsx-Table_S18-Unnamed_560
Genes (129): JAGN1, CPNE6, AMPH, TECPR2, SHISA7, GANAB, NDUFA12, TRNT1, SULT1A1, MGST1, FECH, PLAA, STK39, ACTN1, CPSF7, SAFB, RECQL, FIS1, HOOK1, UMPS, BCAP29, PHKA1, NME2, RAB3D, STK32C, SLC14A1, GNAI1, KCNC2, NUCB1, RHEB, SEC61A1, HBD, ARHGEF2, KIF5A, LZIC, UBE2K, SYNE1, SULT4A1, CNKSR3, CSTB, SCAMP4, HAPLN1, PSMF1, PPME1, KIAA1671, EXOC6, HSP90AB1, GATM, THEMIS, FHIT, LGI1, PLCXD3, OLFM1, CCAR1, NLRC3, RPS19, GTF2I, GGT5, CELF4, MECP2, ANKS1B, HNRNPUL2, CRYL1, RCN2, RO60, RIDA, MTOR, GRIA2, VPS51, PODXL2, CSNK1A1, PFDN4, NTMT1, DCAKD, PYGB, PTCD3, HACD3, VTN, MAP2, CASK, UBA52, OGA, NDUFA2, VPS35, GRK5, DLST, DYNLL1, CFL2, ARVCF, PLEC, RAB5B, RPS4X, EPHA4, PCYT2, PIN1, HADH, APOL2, SNAPIN, ESD, PRKCE, TK2, SMYD3, PRPSAP2, GORASP2, DHX36, LRPAP1, SARNP, KRAS, CKMT1B, H2AX, EPHB6, DMTN, PYCARD, CYRIA, DLAT, PRDX5, CRTAC1, AMPD3, NCAM2, VPS26A, ABHD6, CFB, TRAPPC5, BAALC, PHYHIPL, HPCAL1, CNOT1, GABBR1, ATP6V1E1

Column: CTM2-15-e70449-s002.xlsx-Table_S18-Unnamed_567
Genes (157): DYNLL1, MACROD1, CAMKK1, PGAM5, STMN1, NDUFC2, UQCRFS1, CMC2, SFXN1, RNASET2, TPPP3, DHRS7, DNM1L, VAMP3, SNRPB, L1CAM, USP19, YES1, APOA1, SNRNP70, RAB10, ACO2, RABGGTB, RPS26, MTOR, LAMTOR5, RPL36AL, FIS1, CAMLG, SH3GLB1, NPC2, DYNC1LI1, DDAH2, MAP4, VIM, AJM1, MAP4K4, AGT, ATXN2L, SNAPIN, SDR39U1, SCCPDH, CNN3, CAMKK2, SNRPA, HTT, GNPDA1, MYH10, CS, GANAB, SMYD3, TMED4, PPME1, PLEKHB1, TMEM245, ANO10, UCHL3, B2M, PRELP, CDKL5, CD44, PGAM2, SIRPA, EPHX1, CDIPT, PHF24, APOB, STXBP3, GUCY1A2, BAALC, CRYAB, PPFIA3, RO60, TAX1BP3, HAPLN1, SLC6A11, AMBP, HADH, CHMP1A, GABRB2, PUDP, COPS6, UQCRC1, DYNC1I2, CKMT1B, PHYHIPL, UBQLN2, IQGAP1, LIMK1, NDUFB6, GHITM, FAM177A1, SERPINI1, ARPC5L, FSCN1, ME3, STXBP6, NADK2, CNTNAP2, RAPGEF2, PFDN4, HMGCS1, FRRS1L, WDR37, PPP1R7, ARCN1, DKK3, SNX6, PCBP2, MPRIP, AKR1C2, NDUFV1, BCKDHA, ROCK2, TF, DPYSL3, CHM, CEND1, FGG, RAB21, RAB3GAP2, NUDT3, NDUFA12, KIF5B, SF3A2, PEA15, DLAT, ESYT1, VAT1, APOL2, RAB22A, LRP1, RHEB, ELOB, CYP51A1, RPS9, SEC61A1, SAFB, EVI5L, RHBDD2, PYGM, NUTF2, ITIH2, PDE4D, STK32C, ADGRB3, HNRNPA1, FECH, MYEF2, OGDH, NUBPL, DLG1, MRI1, RASGRF2, SULT1A1, SACM1L, PLXNA4

Column: CTM2-15-e70449-s002.xlsx-Table_S18-Unnamed_574
Genes (208): NTMT1, FLOT2, COX5B, TMED5, PODXL2, CADM2, ABLIM1, NANS, COL6A1, PSMC5, DIP2B, ATP8A1, CADM4, GNPDA1, SYNE1, RAB3D, SH3GL3, NDUFV1, PRUNE2, LRRC59, UQCRC2, CYFIP2, MPP2, PDE6D, TMEM132A, FECH, RO60, ICAM5, PSME1, KCNC2, SUCLA2, PRKAG2, MAG, MYEF2, PAICS, ADGRL3, AP1M1, CASTOR2, DLAT, POLDIP2, ANXA11, PSMF1, CD81, ACTG2, SCG3, PSPC1, LZTFL1, MPI, MYH10, SV2B, EEF1B2, CRYL1, UBR4, PSME3, FTH1, PDE2A, UFC1, RABGGTB, SYN2, VAT1L, ATP5F1A, EPHX1, CEP170, RHBDD2, CORO1A, HOPX, FKBP3, SNX12, PSMB7, CTPS1, SNTB1, IST1, CNTNAP2, LLGL1, GPRIN1, EPHA4, SERPINI1, ITPKA, PITRM1, PRKCE, ATP2B4, HAPLN4, GOLPH3, PLPBP, DHRS7, TCEAL5, MAPK1, GMPR2, GNL1, LIMK1, VPS35, PPM1B, GPSM1, BCAS1, APOE, RELCH, STK32C, RAP2B, ACAN, PGAM5, UQCRC1, TSTD1, BAALC, DECR1, SMYD3, IDH3G, VPS39, DYNLL2, CHMP1A, ISOC2, SPECC1, ACO2, PHYHD1, OGDH, MAPRE2, GBA1, TFAM, SNRNP70, PPA1, NDUFS5, LANCL1, BAIAP2, AVL9, SLC8A2, CDC5L, TXNL1, RUSF1, RAB11FIP5, RPS23, GPC1, CUL5, NUCLEOLIN, SEPTIN9, NCAM2, PEA15, HSPA4L, RANGAP1, LGI3, HSPA1B, TUBAL3, NECAB2, ATP6V1E1, PANK4, SLC6A17, NCKAP1, APEX1, SARNP, GATM, SEC61A1, GNAI1, HAPLN1, THEM6, GAP43, PHB2, RPS9, FUBP3, RGS14, ZYX, CPNE6, GRIA2, DLST, ITIH2, H1-10, MYO5A, TUBA4A, HMGCS1, NEFH, NSF, NAT14, NDUFA7, PTK2B, CD99L2, PPP3CB, NDUFA12, DHRS7B, NTM, SLC14A1, DCLK2, CACNA1B, CAMK2D, PYGB, RTCB, C2CD5, SRSF3, SLC4A8, DMTN, CPNE5, EMC2, NUDT3, KHSRP, TMPO, ACTN2, NECTIN1, RIDA, PMPCB, NTPCR, NPTXR, CNN3, INA, CYP51A1, NUP62, PFDN4, DYNLL1, GGT5, CNTN2, RBP1, DPP6, SORBS3

Column: CTM2-15-e70449-s002.xlsx-Table_S18-Unnamed_581
Genes (294): PLEKHO2, CAPN2, SYNGR3, CPPED1, THEMIS, ATP6V1C1, ANXA2, KLK6, PPP3CB, STXBP3, TUBB4B, CORO1A, SH3GL3, SLC13A5, ATCAY, ALDH1L1, ATP6V1A, GPR37L1, RAB21, PBXIP1, MTX3, MPDZ, QKI, NEFH, FUBP1, NUMBL, COPB1, FSD1, PIN1, HAPLN4, FLNA, ASAP2, ATP6V0D1, SEC14L2, RIMS2, HYCC2, PDE1B, ANXA1, FLNC, AGT, STOM, ALB, SAMHD1, CPNE5, PSME2, PLCXD3, ACOT9, DLAT, ACSL6, EIF1AX, ATP6V1F, DDX17, VTN, ALDH6A1, GRIA1, SDR39U1, RPS28, BCAP29, RNH1, CA1, SYN1, PRRT2, A2M, INPP4A, SERPINI1, L1CAM, RPN1, GAA, CD38, FLOT1, FARSB, TARS3, HPRT1, PMP2, SNCA, NAA10, PRKCG, SEPTIN2, LMAN2, KRAS, GSTO1, CBR3, TLN1, NECAB2, DLGAP2, RGN, RANGAP1, ASS1, GDA, GABRB1, AP2A2, PVALB, PADI2, PDIA4, PPP1R14A, HADHA, INA, CCT7, RAB3A, TRNT1, CLEC2L, FGG, SYN3, TRIM28, RPL7, SYN2, CRYAB, CLTC, PCP4, RAB3D, RBMX, LGI3, CNN3, CLASP2, UMPS, ACAD9, TBC1D24, CNRIP1, PRKAG2, MSN, GAP43, PLXNA1, HADHB, DPP6, DYNLL1, SRP72, CYP51A1, CD44, TCEAL3, PRDX1, NEFL, DNM1L, SLC25A12, MACROH2A1, IGLL5, CEP170B, ENPP6, ALDH3A2, GFAP, CPE, NUCB1, TPRG1L, SH3GLB1, RBM4, SNCG, NEFM, AP3M2, DNM1, WDR45, EML2, NTPCR, BCAS3, CHL1, WDR7, PLIN3, ATP8A2, PCMT1, NT5DC3, ACAA2, PAK1, LRRC73, COX7A2L, GSS, CAMK2D, AMPD3, TLN2, CORO1B, AAK1, GRHPR, DMXL2, PLEC, LY6H, AP2B1, PGAM2, VIM, CADM3, ARHGEF7, EFL1, MAP4, TPPP3, LANCL2, AMPH, SOD2, ANK2, AKT3, NDRG1, PSMC6, ME3, XRCC6, CAMK2A, EEF1D, COPG1, SLC25A25, AQP4, PSD3, ITGB1, TF, CAT, ATP6V1H, SLC7A10, DYNC1I1, FGA, SYNJ1, HDGF, SLC25A22, CP, DLST, CRYL1, SNX4, RTN3, MICU3, PRKDC, ALDH9A1, NCOA7, ZNF207, EPB41L2, LMNA, TNC, TOMM34, HBD, DDAH2, LCP1, NSF, DLG2, DYNC1LI1, VPS26B, TUBAL3, PARS2, CRK, DPP10, CRKL, ST13, DPYSL2, ALDH1A1, STK32C, NCAN, NUAK1, SLC44A1, PLS3, FABP5, ACTR3B, ERLIN2, KIF5A, FN3K, APOA1, VARS1, NPTX1, TMEM132A, VCAN, MAN2C1, CALR, TJP1, NECAP1, PRKAR2B, ROGDI, PTBP1, GM2A, CHGB, BCLAF1, FNTA, SEC61A1, UGP2, MAPK8, CAMKK1, AK5, RPS9, RPL10A, AHNAK, AP2M1, ACAN, CAMKV, GCLC, C3, CPQ, ALDOA, PPP2R1A, CACNB3, CRYM, PRDX6, ATXN2, SH3GLB2, MAPK1, RO60, DPYSL4, BSN, SNRNP70, HNRNPA1, CLIC4, PGM2L1, SYNGAP1, PDE2A, ANXA4, PCLO, VCL

Column: CTM2-15-e70449-s002.xlsx-Table_S18-Unnamed_588
Genes (376): ELP3, TMEM70, AP2B1, SLC30A3, RUFY1, PPIB, GIT1, CRTAC1, ACTR3B, TMX3, SNX27, MAPK3, PRKAR2A, SYNGR3, PTPN11, FABP3, PDPK1, EIF2S2, MAPK1, CAMSAP3, SEPTIN5, GCDH, CPNE8, SIRPA, KCNA2, SYN2, ACSS1, CCDC92, VTI1B, BSN, PTPMT1, VAT1L, PRRT2, HNRNPH1, TUFM, ATL1, FH, PYGM, H1-10, MAP2, AAK1, LINGO1, RPL27, MPC2, JAM2, CPNE5, RPL36AL, CCZ1, CPLX2, GPX4, EFHD2, MBOAT7, DYNC1I1, HNRNPD, CNTN2, ETFB, RACK1, CHL1, PABPC1, CNP, NLN, FXYD6, ILF2, TFAM, GPRIN1, CEP170B, ATP6V1H, PPA1, GAP43, ITGAV, HSPBP1, UBA2, LRPPRC, ACAT1, PMP2, GDPGP1, CLCN3, TRAPPC11, ACAT2, SLC4A1, PCYT2, ASNS, PRODH, NT5DC3, SHMT2, VPS26B, SEPTIN8, PTK2B, RPS18, XRCC6, CDKN1B, NDUFS1, ABHD11, COX17, TBCD, HLA-DRA, TBC1D24, ASS1, GPT2, PALM, MAG, RIN1, DPP10, PSD3, TIAM1, NSUN2, CDC50A, NDUFV1, PGRMC1, RHOT1, CNTN1, DDB1, ACTR1A, SYNPO, SRP68, ATP6V1E1, PCCA, LAP3, FABP7, DDX17, GALC, CPE, BASP1, SH3GL3, USP5, PCBP1, H1-0, SEPTIN11, CORO1A, ATAD3A, SYN3, TPP2, SYNPR, NDUFB11, NAPB, AP2M1, PMPCA, GNG2, PGK1, DIP2C, DDX39B, BBOX1, AP2S1, ARPIN, PDHA1, FBXO2, RLBP1, LRPAP1, UBE2L3, GNAI2, BCAP31, ARIH1, SYNCRIP, GDA, SEPTIN4, SV2A, UQCRH, RO60, STUM, DDT, SCN2A, PCCB, ACAA2, SGSM1, HSD17B12, CADM3, PSMB4, UFC1, PHF24, NSF, ACTR10, TOMM5, ANP32A, KTN1, PSMA7, COPB2, STT3A, PACS1, PTPA, PAK3, EEFSEC, ARL8B, CTNND2, GRHPR, SLC7A10, PPP1CC, INPP5J, METAP2, SF3B4, ACTL6B, CCDC6, PRKCG, DHODH, TUBA3C, TLN2, AUH, MRPL17, CDH13, ADD1, RAB3A, NPEPL1, BCL2L13, PPP1R3F, AGRN, GAK, RPL7A, PCMT1, ELAVL4, FLOT1, ACSL6, UCHL1, FTL, CHMP5, NPTXR, NDUFA12, ABAT, COX7A2L, NAA15, PPP1R7, OXR1, PVALB, RPL13, PSMD12, GDAP1L1, NECAP1, HNRNPR, SLC2A1, BDH1, COMMD3, ECH1, ATCAY, SLC8A2, PEPD, ATP6V1A, NUMBL, LSAMP, PPP5C, F13A1, DPP6, HARS1, DHX9, RPS15A, ILF3, ANLN, ISCA2, NCAM1, CRKL, FEN1, RAP2A, PIP4K2A, CRYM, VDAC1, SLC25A25, NRXN1, RAPGEF2, RAP1GAP, ASRGL1, RTN3, HSP90AB1, GOLM1, HRAS, ACADM, LRRC47, IDH3B, APMAP, LIN7C, A1BG, DLG4, NDUFV2, AGAP2, RAB3C, RTN1, ABHD10, GNAO1, HNRNPM, DCTN1, RPS16, LY6H, CRIP2, CORO2B, GMFB, VGF, CALD1, CHRM1, SLC17A7, MAL2, RANBP6, HNRNPH3, UBE3A, TXNDC12, ARFGEF1, RPL35A, ATIC, DKK3, SNRPC, POLDIP2, CAMK2D, EEF1D, BAG5, ANXA6, FAM241B, SUGP2, EGFR, AKR1A1, GPM6A, PTPRN, ANKRD28, SEC62, SNCG, NAPG, PIK3C3, CLASP1, AK1, UQCRC2, AHNAK2, AP3B2, MPP2, ATP2B4, KHDRBS3, COX6B1, NIT2, HAPLN4, MOBP, VPS4A, GNAI1, NUDT3, CHMP4A, EPB41L3, GATC, AMPH, TINAGL1, TARS1, PPP3CB, TTN, DDHD2, AQP4, ACADSB, GNB2, AKAP12, NAT14, QKI, NUDT14, NECAB2, CYFIP2, HNRNPU, LONP1, PLBD2, COPS8, CFH, PRPF31, MPRIP, DNAJB1, FKBP15, MACROH2A1, NDUFA13, TAGLN2, MAPRE2, ACTN2, GLUL, SPARCL1, IQSEC1, MACROD2, STX7, MARCKS, NUP62, ATP6V0D1, UQCRC1, UBE2N, PRKRA, VBP1, ME3, RPL31, PGM2L1, SYT2, NPTX1, NRCAM

Column: CTM2-15-e70449-s002.xlsx-Table_S18-Unnamed_595
Genes (305): CSPG5, CRACDL, HSPA9, NAPB, CHRM1, NES, LSAMP, PCDH1, RUFY1, F8A1, ERO1A, A1BG, MAPK1, GATD3, L1CAM, THNSL1, GDA, PCLO, DIRAS2, FAH, GNG2, TARS1, DCLK1, AIMP1, MPP1, RIN1, OXR1, LRPPRC, AQP4, TBCD, VPS4A, PIK3C3, ETHE1, PSAT1, SDHB, KCNC2, HNRNPU, PDHX, HNRNPA0, MAP2, FKBP1A, SLC2A1, MAP1B, KIF5B, PLXNA1, AKR1B1, MAP4K4, RO60, RACK1, HGS, LRPAP1, SIRPA, NEFH, ETFB, UQCRH, LGI3, FLII, MIMS1, PHYHIPL, FTH1, FAM120B, SCN2A, PRKDC, NRXN1, NECTIN1, CPNE5, NPTX1, GJA1, NCAM1, COXFA4, PIP4K2A, RPS18, OPTN, AKT1, DNAJB2, CRIP2, CCAR2, HSP90AB1, DPP6, GRM1, NCAM2, PALS1, NUDT3, CRAT, PLCXD3, HDDC2, CTNND2, TIMM13, NPEPL1, VARS1, SNRPC, COPB2, ACTR3B, BCAP31, DDB1, DGKB, SMU1, RTN1, COPG2, DMTN, PDPK1, H1-0, HCCS, CTTN, LAMC1, SYNPO, MAPT, SNX27, RPA3, PACS1, TMEM121B, BSN, SYT2, ACLY, DDI2, RGS7, ARHGEF7, ERC1, NUCLEOLIN, RAB3GAP1, SCRN3, HIP1R, AMPH, ZYG11B, CACNG2, SLC8A2, CNTN2, XRCC6, ARL8B, STX7, CNTN1, AGAP2, HNRNPH1, NUCB2, PRRT2, PPP5C, SEPTIN11, NDUFS2, NDUFV1, PGRMC1, AKAP12, ACTN2, VCAN, NME3, ANP32A, GOLGA7, ISCA2, HNRNPD, PDHB, OSBPL6, HADHA, SIPA1L1, TPP2, DMAC1, PPT1, CDC34, METAP2, BAD, PCYT2, NDUFS3, CEP170B, DDX17, INA, SCAI, CA1, NCKIPSD, SH3GLB2, EPHA4, TMX3, CAMK2D, CPE, SNCG, ACSL6, SRP14, ISOC2, ETFA, SYNJ1, CAT, SLC1A4, CHL1, LY6H, NOVA1, KBTBD2, C2CD2L, LONP1, SLC25A13, TBC1D10B, ABAT, MARCKS, GAP43, RHOT1, PPP1R7, AP3B2, SNX30, HSPA4L, UBE2D3, NTPCR, MYO1B, CPNE8, HAPLN4, GPRIN1, PREPL, TAB1, PRKCG, DBNL, ATL1, CORO2B, MBOAT7, ANKRD28, UQCRC2, CAMKV, FAHD1, PPIB, CIRBP, VBP1, AP1M1, SEPTIN4, DGKG, ANP32B, FLOT1, GET3, SEPTIN2, AUH, SV2A, RTN3, ACADM, PVALB, FDPS, SRP54, URM1, PANK4, HSD17B10, NDUFB11, KCNA2, CCDC6, RAD23B, IQSEC3, PDIA3, ANLN, SELENOW, ECH1, TTN, PMP2, AGO2, GRM7, PLBD2, NUDT14, ABHD11, INPP5J, GATC, ME3, PDHA1, NCS1, ACAT2, ALDH7A1, ACSS1, PSMC6, APMAP, MAP1A, STT3A, CUL5, CPLX2, FKBP3, EIF5, RAB27B, MT-ATP8, ELP3, PIK3R4, DPP10, PEBP1, EGFR, ANXA6, PCDH9, VPS29, FABP3, GUCY1B1, RABGGTA, CAPNS1, PKM, PHF24, ELAVL4, MAPK3, FTL, DGLUCY, PABPC1, PPA1, PIP4K2C, ETFDH, RPL10, F13A1, RAB3A, IST1, SYN2, ASS1, NDUFS1, TMEM167A, CLASP1, PAIP1, PSD3, NAPG, SARS1, TWF2, FXYD6, CDC50A, DHX9

Column: CTM2-15-e70449-s002.xlsx-Table_S18-Unnamed_602
Genes (173): HMGB1, SRP14, SNX17, TUBB, MYO18A, COL6A3, CPT1A, MAP2K2, S100A1, MAP7D1, SNRPC, CAST, PSMB10, PLD3, AKT1, RPE, TCEAL5, CLCN3, RPL7, SV2A, NPEPPS, ISLR2, NDUFAF3, ABLIM1, ECI1, FGF12, BIN1, ALCAM, ATP6V1C1, SARS1, CRACDL, MARCKS, CNNM2, PHYHD1, FAIM2, CDC37, RAB6A, BCL2L13, PAK3, PRRC2A, AUH, MAPRE1, NQO2, NOS1, GUCY1A2, PPFIA4, DAD1, RAPGEF2, HARS1, PRRT3, NIPSNAP3A, CYB5R1, PLBD2, CTNND2, TXNRD1, TAB1, HSP90AB1, RANBP6, SLC39A10, PIK3R1, TPPP, DYNC1I1, CHMP4A, OXR1, ERLEC1, NDRG1, RACK1, RPA3, SDHC, C2CD5, KHDRBS1, ABI1, C12orf57, CTNNA2, SEC62, UQCRC2, SPOCK1, SIRT5, SERPINF1, SMPD3, ORM1, TRIM23, NTPCR, FAHD2B, HSD17B12, PRRT2, ANKRD28, BZW1, GNG5, FAM241B, MAP1A, VDAC1, RANBP1, ACTN2, MSN, WDR17, GIT1, GGA1, SNCG, ITGAV, NPEPL1, CLASP2, RSL1D1, VBP1, GLOD4, VDAC2, AKAP10, OGA, NHERF1, PPM1G, RPL34, KCNC2, CHMP4B, ZNF638, CCNY, NRCAM, AAK1, PNMA8B, EEF1G, STOML2, NECAP1, INF2, HINT1, TTC19, CFB, TUBAL3, SLITRK1, CRYM, GABRB2, NME3, HP1BP3, LIMCH1, AKAP12, TSLIG3B, HYCC2, RTN1, EPHB2, IARS1, CPNE8, DYNC1LI2, CTSD, CORO2B, RPL8, KCNH1, GGT7, ALDH6A1, AMPH, MYO1B, PFKM, HNRNPK, ASNS, RNF7, PARS2, MPP2, MRPS9, PTPRN, GPRIN1, LINGO1, ASPSCR1, SLC2A1, DDI2, COPS8, C1QC, GSTK1, ATP5F1D, HCCS, CCT7, PPIB, PMPCA, BSN, RPS15A, COPB2, LGALSL

Column: CTM2-15-e70449-s002.xlsx-Table_S18-Unnamed_609
Genes (176): CDH13, ABL2, GSPT1, CDC50A, RACK1, CPNE5, PRUNE2, TFAM, CHRM1, RPLP0, INA, AKAP10, RPA3, CFB, ABAT, DCTN1, RIN1, PTPRK, HAPLN4, AUH, PPP1R7, ACADM, STX4, UGGT1, ELAVL4, PTPMT1, LAMC1, TUFM, ATP6V1H, HUWE1, SCYL1, SNX4, CTNNB1, IDH2, MYL6, SUCLA2, VPS13D, PCSK1N, SPARCL1, MYO18A, IPO9, NECAB2, ENOPH1, NDUFA2, TRAPPC2L, CSPG5, TBCD, STT3A, AGTPBP1, CMAS, FASN, HAPLN1, ARFGEF3, FGF12, PIP4K2C, RPL36AL, NOS1, NOLC1, RAB21, ADSL, MYL6B, BLOC1S2, ALDH6A1, PFKM, ANP32B, MCEE, PDHA1, DDRGK1, MARS1, DGKB, YKT6, ETFB, LANCL2, ICAM1, SNX17, DYNC1LI2, GNA11, MAPK15, IGLL5, MBLAC2, RBP1, PSMB5, A1BG, NPEPL1, FLII, ASPHD1, UQCRC2, RPL8, CPT1A, SEC24C, IAH1, RELCH, DNM3, NDUFB6, CDC34, TMEM120A, DST, ASS1, RPL7A, ABHD11, SNX27, ATP5PD, ARVCF, LTA4H, STIP1, HADHB, FASTKD2, CZIB, DMXL2, TMOD2, HNRNPD, VDAC2, LRPAP1, UQCRB, IDH3A, FTH1, RPL12, GSTK1, XPOT, PEPD, CLCN3, ALAD, NACA, MTMR7, MPC2, GSTP1, MAP1A, PSMC6, HMGB2, STXBP6, SEC24A, MTCH2, FIG4, PIP4K2A, NME3, AGT, CRYM, NECAP1, ANXA11, RABGEF1, PFAS, PREPL, HEBP2, CAVIN2, ACAA2, COPS2, PRKCSH, ACTR10, SCN2B, PPP2R5D, ISOC1, AKR7A2, RANBP1, SEMA4D, NAMPT, TUBA8, SNRPC, PPP2R1A, ANXA6, DCXR, UBE2M, MOSPD2, UQCRC1, SLC25A5, MRAS, MBOAT7, MAPK8, EPN1, HMGCS1, PPM1H, STX18, KALRN, CDC37, PPM1G, PRRT3, HBA2

Column: CTM2-15-e70449-s002.xlsx-Table_S18-Unnamed_616
Genes (261): COPS3, COPB2, GNAZ, NCDN, NCS1, ALDH6A1, GSTK1, NT5C2, SLC25A25, PEA15, NAT14, TFAM, HPCA, IDH3B, BZW1, GNB4, ANLN, DDT, HAPLN4, LRSAM1, AGRN, CPT1A, VPS41, CTNND2, EIF3A, PRPF8, LAMC1, PALM, ARHGAP44, TUFM, CNOT12, HDAC2, NDUFA12, NDUFC1, MSN, ITPR1, EFHD2, SCOC, SYT2, TMEM120A, NCALD, PMP2, NDUFS5, TBC1D24, FTL, MAPT, SLC22A17, ANXA6, HARS1, NPEPL1, HADHB, NMD3, SLC8A2, CUL1, AP2M1, LGI3, SESTD1, CHCHD3, SOD2, PRKCSH, CHORDC1, NTPCR, PIK3C2A, GPD1, FDX2, FTH1, LRG1, TPP2, RPL8, HNRNPM, MPP1, OXR1, FKBP15, ENAH, RAB1A, PRKCA, AIF1L, NIPSNAP3A, RIN1, FKBP1A, RAPGEF2, ARHGEF7, SNRPC, CLCN3, MACROD2, PGM1, IGSF8, ATOX1, PTPN23, HNRNPL, DGKB, GPRIN1, NUCB2, SLC17A7, SNCB, SEPTIN2, COQ5, RTN1, UFC1, ENPP6, ATP6V1A, COL6A1, SEC62, NDRG3, CFL1, EEF1G, NDUFV1, SPARCL1, NDUFA10, NIT2, SHANK3, TIMM13, HPCAL4, KRT222, FLOT2, ECH1, RUFY2, ILKAP, FN3KRP, GIPC1, EEF2, SEPTIN4, ATG3, CAPNS1, SRP14, EPB41L1, RUFY1, AP2B1, AHCYL1, A1BG, ACAA2, WDR37, ACO2, ACAN, HSP90B1, HSPA4L, ACLY, RANBP6, IARS2, GNAI1, RAP2A, STXBP1, STT3A, ME2, LGALS1, CORO2B, H2AZ2, AGAP2, PRDX6, RPL13, L1CAM, PTPRA, GSPT1, ACSL6, SH3GL3, ERGIC1, STX1B, CAMK2D, DAGLB, MTURN, ACAT1, LONP1, FLOT1, SAR1B, HSD17B12, SVIP, NDUFB9, HERC1, SYN2, NDUFS6, CAPZB, CRTAC1, ANKRD28, CRYM, COL4A1, LANCL2, CAMKK2, ZNF428, CKAP5, SIPA1L1, PDIA4, LY6H, PTPRN, TMX1, PACSIN1, PLXNC1, DPP10, GATC, AKAP5, KHDRBS1, DPP6, C1QB, SLC2A1, SCN2A, VAT1L, LRRC20, HSPA12A, ALDH1L1, FAHD2B, RPS7, IDH3A, EEF1D, EHD3, PDHA1, GLTP, ACADVL, DGKG, CLTC, ASNS, TAGLN2, TPPP, NEFH, PRRT2, NECAB1, ESYT2, GPX4, PSMD13, ANXA1, GPM6A, CDS2, FXYD6, APMAP, CDKN1B, ENOPH1, SNX27, ETFB, SH3GL2, FLII, IQSEC3, GOLGA7, CAMKK1, ATP2B4, PRKCG, AGTPBP1, ACTR3B, GARS1, ABHD11, ARL8B, HCN2, CFB, FAM241B, NEFM, CAMKV, TLN2, CADM3, RPS18, VBP1, SOD1, PPFIA4, MARCKS, RPA3, SCG3, C2CD2L, MBLAC2, AP3B2, SNRPF, NEFL, CDC42BPB, ATP6V1B2, RACK1, ATXN10

Column: CTM2-15-e70449-s002.xlsx-Table_S18-Unnamed_623
Genes (268): HYOU1, TUBA8, YKT6, AKR7A2, JMJD7, IMMT, CKAP5, AK4, SPTBN2, CORO7, BAG6, CKMT1B, DPYSL5, TJP2, LDHA, RPS18, ILKAP, ATP5PD, TPP2, PPP3R1, CAPZB, DLAT, TXNDC17, ANKRD28, CALU, RACK1, UBA5, PEPD, CAMKK1, CBR1, SRP68, IGSF1, NUTF2, FLOT1, PLD3, SPAST, HYCC2, WDR77, ATP6V1F, AKAP1, NDRG1, RAB8A, GUCY1A2, ERMN, TNC, AUH, CUL4B, CARMIL2, ETHE1, PLBD2, CLVS2, MYO18A, CYTH2, ERLIN2, PSMA1, CRAT, RIMS1, SEPTIN3, EIF2S3, FARP1, NDRG4, NDUFA12, DIP2C, DHODH, PRDX6, SOD2, PRUNE2, TKFC, MLC1, ATP5F1C, HAPLN4, SKP1, NFASC, UQCRC1, TAB1, PHB2, PDIA4, NDUFS5, CLASP2, FKBP15, SH2B1, CLCN3, TUBA3C, PPP1CA, EEF1G, PPP1R7, UBA1, YWHAQ, ACAA2, UBE2N, RPL8, LGALS1, SYT2, RAB18, ADH5, AK2, BIN1, ARHGAP26, SETD7, ACADM, ASPA, NUCB1, PEA15, STRADA, RPL23A, DPYSL2, HMGB1, PDHA1, SELENBP1, TUBB2A, SLC32A1, PTPN11, ITGAV, TSPAN15, PCCA, LINGO1, RASGRF2, EEF2, ME2, PTPMT1, TUBB3, HSD17B10, MOG, NEFH, CD9, FAHD2B, SDHB, CACNA1E, MCFD2, MPP2, RAB8B, SYN2, GNA13, RPL27A, NPTX1, NDUFC1, GNA11, SEC61A2, TUBB4A, HARS1, ETFB, DHRS7, RABGGTA, OPALIN, SNRPC, CDS2, YARS1, LLGL1, GALE, APP, IDH3A, TTN, AGTPBP1, CRYM, NIPSNAP1, DBN1, RBP1, ENTPD2, COPB2, RPL23, FLOT2, SLC25A13, TIMM13, NIPSNAP3A, ACTR2, AHSA1, ARPC3, STX12, NDUFA10, BABAM1, GNAZ, NIT2, GAD2, PDHX, NDUFA6, NDUFS2, ELOC, ACSL6, CADM3, CPNE5, NUMA1, MBLAC2, CPNE8, PPP1R14A, COMMD3, EFHD1, SPR, GRIA1, MLF2, GLUL, VPS50, VBP1, RANBP6, PI4KA, ERO1A, TMT1A, DHTKD1, TPD52, HP1BP3, TRIM23, UQCRB, MPRIP, GSPT1, SLC25A5, ETFDH, CADM1, FUCA1, SIPA1L1, RPL36AL, ALDH6A1, LAMP2, NDUFS6, CPT1A, HPCA, ACTN2, ATP5PO, ECH1, NCALD, ACOT13, TUFM, UBE2V2, VIPAS39, CALB2, CALR, PAFAH1B2, CA4, NAA15, PSMA7, MECP2, CYB5R1, CCDC43, FIG4, CDC37, ALAD, TSNAX, CRYL1, IAH1, MAP2, MAPRE1, CARNS1, CSPG5, NAXE, TPPP, GNB4, VPS41, MAP4K4, ERH, ESYT2, RAPGEF2, HSPA2, SNX27, IARS1, C2CD2L, JPH4, PDCD6IP, OLA1, RNF214, TMEM205, SEC62, GCLC, SSBP1, PSMC4, UBFD1, MFF, NAT14, PRR36, ACAT1, ALDH7A1
